Paper: PMC9513242
Source: Rummagene, which extracts columns of genes from supplementary tables. Genes are given as human symbols even where the study used another organism, and not in the table's order.

Column: Table_1.xlsx-Sheet1-Supplementary_Table_1
Caption: signatures, ferroptosis and HLA were included for further analysis in different molecular patterns ( **Supplementary Table 1**)  Click here for additional data file
Genes (11): ATG7 ATG2A ATG16L1 ATG16L2 ATG13 ATG12 ATG3 ATG5 ATG4A ATG4C ATG4B

Column: Table_1.xlsx-Sheet1-Unnamed_1
Caption: signatures, ferroptosis and HLA were included for further analysis in different molecular patterns ( **Supplementary Table 1**)  Click here for additional data file
Genes (31): IFNG CD14 CD3E NOS2 CD40 GBP5 PRF1 CD63 ICOS IDO1 FOXP3 CD163 CD80 CD8B STAT1 GZMB CD33 IRF2 JAK2 ENTPD1 OLR1 TBX21 GBP4 TNFRSF4 TNFRSF9 NT5E IRF1 CXCL9 CXCL10 CD4 CD27

Column: Table_1.xlsx-Sheet1-Unnamed_2
Caption: signatures, ferroptosis and HLA were included for further analysis in different molecular patterns ( **Supplementary Table 1**)  Click here for additional data file
Genes (15): HLA-E HLA-DRA HLA-DMA HLA-DPB1 HLA-F HLA-DQB2 HLA-DQB1 HLA-DQA1 HLA-DMB HLA-B HLA-DPA1 HLA-G HLA-DOB HLA-DOA HLA-C

Column: Table_1.xlsx-Sheet1-Unnamed_3
Caption: signatures, ferroptosis and HLA were included for further analysis in different molecular patterns ( **Supplementary Table 1**)  Click here for additional data file
Genes (17): TP53 NCOA4 MYB SRC OTUB1 ZEB1 ACSL4 ALOX5 ACSL3 HMGB1 HMOX1 NQO1 CA9 ZFP36 ALOX15 KEAP1 FADS2
